Paper: PMC4272822
Source: Rummagene, which extracts columns of genes from supplementary tables. Genes are given as human symbols even where the study used another organism, and not in the table's order.

Column: 12863_2014_144_MOESM4_ESM.xls-S_vs_G-gene
Genes (29): BCAT2 BHLHE40 CCND2 CD247 CDK2 CRYAB ECE1 FGFR3 FTH1 GAPDH GLRX GSTA1 HSPA5 KITLG KRT14 LCK PADI3 PDGFB PLIN1 PRDX2 PRL SFN SKP1 TALDO1 TMEM171 TPM1 UBA1 UBE2NL VAMP7

Column: 12863_2014_144_MOESM1_ESM.xls-XF_vs_XJ-Unnamed_21
Genes (262): ABHD14B ACLY ACTR2 ACVR1 ADD1 ADIG ADRB1 AGTR2 AHNAK AHR AHSG AKR1C3 AKT2 ALB ALCAM ALDH1A1 ALDH6A1 ALDH9A1 ANKRD13A ANP32E ANXA11 ANXA6 APLP2 APP AQP1 AQP5 AQP8 AREG ARF1 ARFGAP1 ARFIP2 ASPN ATP6V1H AXL BCKDHA BCL2 BLOC1S4 BRS3 C3 CALCA CALM3 CALR CCNA2 CCNB1 CCND2 CD34 CDK1 CDKN1A CDKN1B CES5A CIRBP CITED2 CLDN1 CLDN3 CLDN4 CLEC7A CLIC4 CMTR1 CNN1 CNP CRHR1 CRYAB CTNND1 CTSF CXCL10 CXCL12 CYP1A1 CYP2C19 DDB1 DDOST DDX17 DDX3X DGAT2 DHX9 DKK3 DLK1 DNAJC10 DSG4 DSP DYNLL2 ECE1 EDNRB EEF1A1 EIF3D EIF4H EIF5B EPHX2 EPRS1 ERBB2 F11R FABP9 FBXL12 FBXL5 FBXO32 FGF18 FGF7 FGFR2 FHL1 GBP5 GCG GCLM GFAP GHRHR GJB1 GJB2 GKN1 GLTP GLUD1 GNLY GSTA1 HACL2 HBB HDAC1 HDAC3 HERC4 HIF1A HMMR HNF1B HNRNPH1 HNRNPL HOXA5 HOXA7 HSD11B1 HSPA5 IGFBP3 IL13RA1 IL15 IL1A IL21R IL6 IMMT INHBA IPO5 IQGAP1 ITGB1 JUNB KCNK3 KDR KIDINS220 KRT38 KYAT1 KYNU LAMA4 LEP LEPR LHCGR LMBR1 LPL MBNL2 MFGE8 MMP2 MMP7 MPRIP MPZL1 MRPL32 MYADM MYLIP MYOD1 NAA60 NDE1 NDEL1 NEB NET1 NME7 NOMO1 NOX5 NPPC NSF NUDT4 OSBPL7 OXT PABPC1 PAM PCLAF PDLIM3 PGF PHF14 PHKB PHKG2 PIK3R1 PLEKHF2 PLS1 PMCH POLE3 POMC POR POSTN PPP1R12A PPTC7 PRKD3 PRL PRND PRPF6 PRRC2A PSMD4 PTAFR PTGER3 RAB27A RAB8A RABEP1 RAC1 RBM5 RIOX2 RIT1 RPA1 RPN2 RTP4 SACM1L SCARA5 SCARB2 SCD SEC24D SEPHS1 SERPINC1 SF3B2 SFRP4 SFTPC SLC15A1 SLC1A2 SLC1A4 SLC3A2 SLC40A1 SLC9A1 SLMAP SNAP25 SPATS2L SRSF1 SRSF3 STAT5A STAU1 STMN2 STOM STT3A STX1B STX7 SUOX SYK SYNCRIP SYNE2 TAC1 TBC1D9B TCP1 TLR1 TLR4 TMEM43 TMX2 TNFRSF1A TRIB1 TRPM7 TSC22D3 TYR UGCG VHL WDR76 WWTR1 XCL1 XDH YWHAE ZC3H11A ZC3HAV1 ZFP36 ZRANB2
